Paper: PMC7674940
Source: Rummagene, which extracts columns of genes from supplementary tables. Genes are given as human symbols even where the study used another organism, and not in the table's order.

Column: fgene-11-597943.nxml--Gene_symbol
Caption: and Muscle Hypotonia, Fetal Diseases, Heat Stress Disorders, Prostatic Neoplasms, and Amyotrophic Lateral Sclerosis (**Table 2**)  Differentially methylated genes related to sexual development, fertility, and growthDAZAP1CHD7TAB1MTMR2CELSR1MGAT1GRB10DUOX2 and DUOXA2
Genes (7): MGAT1, GRB10, TAB1, DAZAP1, CELSR1, CHD7, MTMR2

Column: Table_3.XLSX-FunctionAnalysis-GeneInput-Unnamed_1
Caption: differentially methylated genes. However, the assessment of transcription factors revealed 49 significantly enriched terms (**Supplementary Table S3**)  Click here for additional data file
Genes (179): POLN, EMG1, RASAL3, MYDGF, SIX6, CRMP1, WDR46, CLRN2, DUOXA2, THBS2, DSP, TM6SF2, CDH24, VPS52, CYB5R3, RPP40, MGAT1, MICAL3, C1QL4, IL17REL, ERMARD, PWWP3A, HS1BP3, CHD7, OBSCN, TRMT44, SRI, GBGT1, ASIC1, KRT7, TRAPPC9, LINGO3, EIF3D, FCHO1, COL14A1, HIPK2, MCC, LETM1, ELOF1, GATAD2A, KANK2, TJP3, POLR1A, SH3TC1, DCP1B, PARVB, MDGA1, TIGAR, PTPA, RUBCNL, PPARA, FAM193A, CELSR1, CARMIL3, DAZAP1, NACC2, CRTC1, PTP4A3, PTPRS, MROH5, SHANK3, COL4A1, LRP1, TUBA8, ODC1, KCNS2, CDYL, MCM5, MAP4K4, TAB1, ARMC6, HTT, TIPE1, CECR2, PRMT8, MTMR2, GAK, NRIP2, SGTA, DNPH1, WNT7B, UNC93A, GRB10, IFFO1, NDUFB7, GRAMD4, ARFGAP3, SLC22A23, RFX1, FAM234B, TTLL1, GGA1, NXPH4, CDPF1, ADCK1, LTBR, GRPEL1, BMP6, C13orf46, CSDC2, VAV2, LRIG3, DUOX2, TTC7B, CUL9, PMM1, FGFR3, SUGP1, PRR5, NOS3, NCAPG2, FBLN1, EFCAB6, ATP6V1F, GMDS, ITGA9, MAPK13, RIPK1, TMEM63C, TTC38, FER1L5, SPTB, CAMK2B, SPMIP1, CACNA1I, TSPAN9, EGFL7, SCUBE1, TAPT1, DCAF15, COL5A1, GPR20, A4GALT, TMPRSS9, ITPR3, CACNA1C, MYO16, KIF25, CPT1B, ACOX3, CERK, FLNC, DUSP16, SMAP1, RBM33, COMP, TXNDC5, HTRA3, TECR, WDR18, PCDHA11, PARVG, TRMU, CACNA2D4, DHRSX, GCC1, CNOT11, ENPP2, FGD2, ADAMTS2, PNPLA3, CELF5, SORCS2, SHISAL1, LAMP1, COL22A1, MPPED1, CRLF2, RASD2, ADD1, UVSSA, ABLIM2, EHMT1, XPO1, SLC45A4, ARHGEF40, CFAP77, COPE, ZFAT

Column: Table_3.XLSX-FunctionAnalysis-GeneInput-Unnamed_6
Caption: differentially methylated genes. However, the assessment of transcription factors revealed 49 significantly enriched terms (**Supplementary Table S3**)  Click here for additional data file
Genes (109): NACC2, SLC22A23, ASIC1, KANK2, MYO16, COL22A1, ODC1, EFCAB6, WDR18, PMM1, HIPK2, TMEM63C, MCC, DSP, CACNA1C, TM6SF2, CSDC2, FCHO1, CRLF2, TTLL1, FER1L5, XPO1, OBSCN, NRIP2, TIGAR, TJP3, HTT, ITPR3, TECR, ABLIM2, ITGA9, MPPED1, SUGP1, DAZAP1, EGFL7, LRIG3, FLNC, ATP6V1F, SMAP1, CELSR1, SGTA, GCC1, A4GALT, TAPT1, ZFAT, SHISAL1, GATAD2A, CRMP1, FGFR3, MTMR2, EHMT1, KCNS2, FBLN1, SORCS2, MYDGF, HTRA3, RASD2, SLC45A4, RUBCNL, ADAMTS2, MGAT1, ELOF1, PARVG, TRMU, CYB5R3, GRB10, PCDHA11, PRR5, GRAMD4, RASAL3, LTBR, PWWP3A, SCUBE1, MCM5, VAV2, EIF3D, POLR1A, CDPF1, WNT7B, PTPA, NDUFB7, ADD1, PARVB, KIF25, HS1BP3, CNOT11, ACOX3, SIX6, SPMIP1, COL5A1, COL14A1, C1QL4, DCP1B, DCAF15, POLN, GRPEL1, CECR2, GGA1, MROH5, TRAPPC9, RFX1, BMP6, ENPP2, SPTB, COMP, LETM1, UNC93A, TTC38, CAMK2B

Column: Table_3.XLSX-FunctionAnalysis-GeneInput-Unnamed_10
Caption: differentially methylated genes. However, the assessment of transcription factors revealed 49 significantly enriched terms (**Supplementary Table S3**)  Click here for additional data file
Genes (94): SRI, RIPK1, TAPT1, SH3TC1, VPS52, VAV2, MICAL3, CERK, NOS3, DHRSX, MPPED1, TECR, LINGO3, ARHGEF40, SORCS2, TTC7B, FAM193A, LAMP1, DNPH1, GMDS, THBS2, CRTC1, MAPK13, ARFGAP3, COL4A1, C13orf46, ERMARD, TIPE1, IL17REL, CARMIL3, ADCK1, IFFO1, GPR20, RBM33, RPP40, CDYL, CFAP77, PNPLA3, PPARA, LRP1, CUL9, PTPRS, PRMT8, CHD7, MYDGF, ARMC6, MAP4K4, TAB1, PTP4A3, TRMU, UVSSA, COPE, CACNA1I, COL14A1, GAK, CACNA2D4, MDGA1, DUSP16, FGD2, TUBA8, TXNDC5, DUOXA2, DSP, HTT, CECR2, TRMT44, SCUBE1, UNC93A, SHANK3, EMG1, FGFR3, KRT7, CLRN2, CDH24, NRIP2, DUOX2, CRLF2, CPT1B, NXPH4, NCAPG2, TMPRSS9, EHMT1, FAM234B, LRIG3, TTLL1, TSPAN9, ITPR3, CELSR1, TRAPPC9, GBGT1, WDR46, RASD2, SLC45A4, CELF5

Column: Table_2.XLSX-DMR_Summary-Exon_GeneName
Caption: The DMRs were associated with 15 features of CpG and 32 flanks of CpGi (**Supplementary Table S2**)  Click here for additional data file
Genes (16): CPT1B, CELSR1, DAZAP1, CYB5R3, FER1L5, GAK, ODC1, LRP1, ASIC1, THBS2, CARMIL3, IFFO1, EHMT1, DUOXA2, TMPRSS9, PTPRS

Column: Table_2.XLSX-DMR_Summary-Intron_GeneName
Caption: The DMRs were associated with 15 features of CpG and 32 flanks of CpGi (**Supplementary Table S2**)  Click here for additional data file
Genes (26): DUOXA2, RIPK1, LRP1, CARMIL3, C1QL4, RBM33, EHMT1, C13orf46, ASIC1, FER1L5, CELF5, NCAPG2, THBS2, CELSR1, PPARA, MCC, PTPRS, TMPRSS9, IFFO1, CPT1B, CNOT11, DAZAP1, GAK, MDGA1, PTPA, CYB5R3

Column: Table_2.XLSX-DMR_Summary-TSS_NearestGeneName
Caption: The DMRs were associated with 15 features of CpG and 32 flanks of CpGi (**Supplementary Table S2**)  Click here for additional data file
Genes (28): ASIC1, GAK, ODC1, DAZAP1, MDGA1, NOS3, C1QL4, CELF5, NXPH4, MAPK13, DUOX2, RUBCNL, CARMIL3, GBGT1, CNOT11, TIPE1, HS1BP3, IFFO1, CYB5R3, HTT, CPT1B, KCNS2, C13orf46, ELOF1, TMEM63C, IL17REL, PWWP3A, CDH24

Column: Table_2.XLSX-DMC_Summary-Exon_GeneName
Caption: The DMRs were associated with 15 features of CpG and 32 flanks of CpGi (**Supplementary Table S2**)  Click here for additional data file
Genes (22): SPTB, CELSR1, ITPR3, WDR46, PTP4A3, DSP, THBS2, KANK2, NRIP2, FLNC, VPS52, GRPEL1, RASAL3, SIX6, FCHO1, COL4A1, GCC1, MGAT1, CACNA1I, DUSP16, TECR, PMM1

Column: Table_2.XLSX-DMC_Summary-Intron_GeneName
Caption: The DMRs were associated with 15 features of CpG and 32 flanks of CpGi (**Supplementary Table S2**)  Click here for additional data file
Genes (95): CAMK2B, TRAPPC9, ZFAT, UNC93A, HTT, ACOX3, TTLL1, EHMT1, ITPR3, RFX1, FLNC, EGFL7, MTMR2, LETM1, XPO1, NRIP2, FAM193A, MROH5, WDR18, ARMC6, TRMU, PARVG, ERMARD, TAB1, TTC38, SGTA, KRT7, RPP40, COL22A1, CECR2, ADCK1, TJP3, NACC2, TRMT44, HIPK2, FGFR3, OBSCN, SMAP1, POLN, ADD1, CDYL, ITGA9, CELSR1, CRTC1, LRIG3, PARVB, CRLF2, EIF3D, TECR, CACNA1C, GATAD2A, FAM234B, BMP6, COMP, RASD2, ADAMTS2, CERK, COPE, SUGP1, MYO16, ABLIM2, VAV2, ARHGEF40, PRR5, FGD2, EMG1, DHRSX, SORCS2, TUBA8, GRAMD4, GGA1, COL14A1, TAPT1, PCDHA11, MPPED1, CFAP77, MAP4K4, SLC22A23, FBLN1, CDPF1, SCUBE1, POLR1A, EFCAB6, DCP1B, SHANK3, MICAL3, UVSSA, TTC7B, SH3TC1, GRB10, CUL9, SLC45A4, COL5A1, PNPLA3, GMDS

Column: Table_2.XLSX-DMC_Summary-TSS_NearestGeneName
Caption: The DMRs were associated with 15 features of CpG and 32 flanks of CpGi (**Supplementary Table S2**)  Click here for additional data file
Genes (90): GRAMD4, VPS52, TIGAR, TUBA8, ERMARD, FGD2, PTP4A3, ARFGAP3, WDR46, ADAMTS2, TAB1, DNPH1, MPPED1, ATP6V1F, DCP1B, SIX6, GRB10, PCDHA11, TTC38, HTRA3, ARMC6, UVSSA, LAMP1, ABLIM2, SHISAL1, GATAD2A, GCC1, CERK, A4GALT, EGFL7, BMP6, FAM193A, FGFR3, MTMR2, TECR, NDUFB7, SH3TC1, TM6SF2, MYDGF, CRLF2, TRMT44, IL17REL, MCM5, FAM234B, GGA1, ITGA9, LTBR, TXNDC5, SGTA, KIF25, FCHO1, PNPLA3, CDYL, SPMIP1, GPR20, CACNA2D4, TAPT1, SRI, NRIP2, WNT7B, RPP40, SLC45A4, CSDC2, CLRN2, VAV2, DCAF15, XPO1, COL4A1, ENPP2, KANK2, CHD7, TTLL1, UNC93A, SHANK3, RASD2, WDR18, TJP3, ITPR3, CDPF1, MGAT1, TSPAN9, ARHGEF40, COMP, PARVG, CRMP1, TRMU, PRMT8, EMG1, EIF3D, LINGO3
